Paper: PMC5314676
Gene lists read by software from the paper's tables and supplementary files (Rummagene). Names were converted to human gene symbols, whatever the organism studied; row order is not kept.

Column: 40246_2017_Article_98.nxml--CHH_gene
Caption: The remaining **2**  Rare variants found in CHH genes in 46,XY DSD patientsPROKR2PROK2WDR11FGFR1CHD7chr8:38287238-38287239chr8:61713055-61713056chr7:127892124-127892125
Genes (5): CHD7, FGFR1, PROK2, PROKR2, WDR11
